Paper: PMC10707179
Gene lists read by software from the paper's tables and supplementary files (Rummagene). Names were converted to human gene symbols, whatever the organism studied; row order is not kept.

Column: jcm-12-07316.nxml--Airway
Caption: the included studies into individual-level and study-level characteristics, as presented in Table 1 and **Table 2**  Study-level characteristics of included studiesOMSTTDSCARBSESDEVLESSHR
Genes (5): ESCO2, HR, ESD, EVL, A2ML1
